Paper: PMC4955808
Source: Rummagene, which extracts columns of genes from supplementary tables. Genes are given as human symbols even where the study used another organism, and not in the table's order.

Column: v1.xml-Table_1-Gene_symbol
Genes (12): ATF3 ATF4 C3 CCL2 CFH CFI CFLAR GAPDH HMOX1 HSPA1A HSPA1B HSPA6

Column: v1.xml-Table_2-TF
Genes (15): ATF2 ATF3 ATF4 ATF6 CREB1 E2F1 E4F1 GTF2I HIC1 MAZ TEAD2 TFAP2A WT1 YY1 ZBTB7B

Column: v1.xml-Table_3-Gene_symbol
Genes (18): ASNS CDC6 CEBPG DAB2 DHRS3 E2F7 EDN1 FBXO5 GPI HES1 KANK1 NUAK2 RASSF1 RRAGC SQSTM1 TRIB3 WIPI1 XBP1
